Paper: PMC3823143
Source: Rummagene, which extracts columns of genes from supplementary tables. Genes are given as human symbols even where the study used another organism, and not in the table's order.

Column: jcmm0017-0134.pdf-1-Gene
Genes (13): KCNK13 KCNK5 KCNK16 KCNK3 HPRT1 KCNK1 KCNK2 KCNK9 KCNK6 GAPDH KCNK4 KCNK17 KCNK10

Column: jcmm0017-0134.pdf-1-Protein
Genes (11): KCNK9 KCNK2 KCNK13 KCNK16 KCNK5 KCNK10 KCNK4 KCNK3 KCNK6 HPRT1 KCNK1
